Paper: PMC8864248
Source: Rummagene, which extracts columns of genes from supplementary tables. Genes are given as human symbols even where the study used another organism, and not in the table's order.

Column: mmc20.docx-0-Gene
Caption: Supplementary Table S4
Genes (8): TMOD1 ZEB2 COL4A1 IGF1 ZNF521 LAMC2 SCML2 FGF2
